Paper: PMC10177331
Source: Rummagene, which extracts columns of genes from supplementary tables. Genes are given as human symbols even where the study used another organism, and not in the table's order.

Column: cancers-15-02449.nxml--Biomarkers
Genes (5): NANOG CXCR4 SOX2 CD44 PROM1
